Source: Rummagene, which extracts columns of genes from supplementary tables. Genes are given as human symbols even where the study used another organism, and not in the table's order.

Genes (10): AANAT, DDC, HTR2A, HTR3A, MTNR1A, MTNR1B, SLC6A4, SLC7A5, TPH2, YWHAZ
Column: v1.xml-Table_2-Gene

Genes (5): AANAT, HTR3A, MTNR1B, SLC7A5, YWHAZ
Column: v1.xml-Table_3-Unnamed_1

Paper: PMC2753863
